Gene lists read by software from the paper's tables and supplementary files (Rummagene). Names were converted to human gene symbols, whatever the organism studied; row order is not kept.

Genes (205): NSA2, CRIP1, PID1, LGALS2, CDKN1A, GNG2, ADK, PER1, NSFL1C, NXF1, CHMP1B, NMT1, ADISSP, CLEC2D, LPCAT1, PDK4, GABARAPL1, HIP1, FCGR1A, HMOX1, EPS8, CD300E, RNF139, ARRDC3, NUDT2, BTG2, DUSP1, UBALD2, CLEC12A, PTCH2, HIF1A, RPL36A, HNRNPU, CLIP4, MYADM, DRC8, RPL27A, ARRDC4, TTC39C, RGS2, KLF2, CITED2, GADD45B, PLK3, PPP1R15B, BHLHE40, RBBP8, CEBPD, ZFP36, MEPCE, LYPLAL1, NKG7, IFI6, GIMAP8, YPEL5, IFI44L, FABP5, ARL4A, CCL5, FOSB, ABHD5, TREM1, THBS1, ANXA1, ANPEP, LRRC8D, DSC2, SLC25A29, CD151, MRPL23, UBC, OTUD1, RGS18, WLS, MYOF, NBPF10, MIDN, SIRPB2, FAM53C, TRA2B, LAIR1, SULT1A1, NFKBIZ, GSN, CHN2, PSMA2, TLE3, RNASEH2B, HDAC9, SLC44A2, IPCEF1, ARL4C, IFITM2, AQP9, KIF1B, LIN7A, CTNND1, ARHGAP9, IFITM3, GNLY, PELI1, PIM3, RPS21, FCHO2, HLA-DQA2, SRSF2, VNN2, PHACTR1, SERTAD1, RAB13, KLF6, APOBEC3A, NR4A1, NR4A2, PPP1R15A, RPS17, SLC16A6, NBPF19, SLC2A3, INTS6, KLF11, ZFAND2A, NCOA7, RNF149, NLRP3, PDE4B, ODC1, SOCS3, HSH2D, LTB, H3-3B, GABARAP, IFI30, MARCHF2, CCNL1, RHOB, NECAP2, EGR1, IFI44, DDX3X, HLA-DQA1, CYSTM1, GLUL, CD52, DDIT3, ALDH1A1, TMEM176B, FOXO1, FBP1, NFIL3, HLA-DRB1, JUNB, CD55, LTA4H, BCL2A1, IER2, TCF7L2, KLF4, KLF10, TMEM107, TSC22D3, H1-4, NUAK2, COQ7, FOS, ITGA4, SAT1, CYP1B1, NDUFA13, MCL1, CLEC11A, RPS26, FAM13A, CFD, DNAJB1, RNF166, TSPAN4, IFRD1, NABP1, PPP1R10, ZFP36L1, NDUFA7, JUP, EIF4A1, JUND, MTMR11, JUN, CLK1, TOB1, RPS10, NAMPT, MXD1, TMEM176A, TRIB1, SRD5A3, CES1, OSBPL8, TUBA1A, MAP3K8, CRISPLD2, PIGP, ITGB2, FOLR3, CXCR4, ACP5
Column: 41514_2024_185_MOESM6_ESM.xlsx-Mono_classical-name

Genes (240): ADISSP, SNX9, CAPG, CITED2, SLC25A37, WSB2, KDM6B, SNX18, MX1, ZC3HAV1, OAS2, CEBPD, TOB1, MARCO, NR4A1, OSCAR, DEMA1, FOS, JUNB, HLA-DRB1, ING1, SRGAP2C, TBC1D8, CLK1, TMT1A, KLF2, MS4A4A, NSA2, RPS21, DMTF1, PIK3CB, RASL11A, TLE3, PID1, CRIP1, PKN2, SLC25A28, CALR, MT-ATP8, CDKN1A, OAS1, RHOB, PIGT, ZNF281, BST1, CBX6, APC, SLC6A6, FAM53B, CFD, RNASEH2B, ANPEP, SRD5A3, YPEL2, PHF21A, PECAM1, SYNE3, KLF4, PSMA2, IRAG2, GNLY, BCL11A, RASA1, CYP1B1, IFI30, COLGALT1, RPL36A, ACOT13, NSMF, HERPUD1, HGF, H1-0, ABCE1, DDX60L, SHTN1, ARL4C, GABARAPL1, MBNL2, NCOA3, SUCLG2, ZFAND5, HLA-DQA1, GIGYF1, VAMP2, TMEM176A, FOXO1, NFATC3, VNN2, DPEP2, CDC42EP2, SYK, A1BG, RSRP1, H3-3B, DEF6, KLF11, KLF6, IL15, TMEM176B, MT2A, RNF144B, ZDHHC1, IFITM1, PLK3, TUBA1A, PSMB10, CD55, MZT2A, LILRB1, ICAM4, MT-ND6, IRF9, L1TD1, TAGLN, SNAPC3, ERCC6L2, RNF139, NDUFA13, CD14, DDX3X, JUND, RPL27A, HSH2D, FAM76B, KLF10, SOX4, ARF5, FEM1C, CXCR4, RPS10, IER2, RRP7A, GSE1, RPS17, FOSB, SIK3, NFAT5, PDK4, NPEPL1, PAQR7, C1QA, RPH3A, MYADM, BACH1, MRAS, IGSF6, IFI44, HLA-C, KLF3, TIAM2, NMT1, TMC6, PPP1R15A, IFITM3, ARRDC3, INTS6, NFKBIA, ZFP36L2, IFI44L, PTP4A1, GNG2, IFRD1, NR4A2, ZDHHC18, MAP3K8, ODC1, MECP2, CTNND1, ZFP36, EGR1, CARHSP1, PIM3, SIRAL2, JUN, FBP1, OTUD1, HLA-DQA2, TSC22D3, ZFAND2A, TOP3A, ARL4A, TRIM38, LGALS9, BTG2, ADGRE1, TRPS1, MAD1L1, MRPL23, IFI6, JUP, MCL1, FRY, C16orf54, CCNL1, EVI2A, NAMPT, MT-ND2, IFIT1, AOAH, CEBPA, HMGB2, BCAP29, SRGAP2, DDB2, CYBRD1, NUBP1, CCZ1, NABP1, C5AR2, LKAAEAR1, GLUL, LYZ, DUSP1, ARHGEF40, DGKE, INSIG1, REPS1, CLIP4, TFRC, VSTM1, LGALS2, MEPCE, SERTAD2, IRS2, SLC35E3, DNPH1, MIF, GABARAP, IKBIP, NFKBIZ, CD151, LY86, LIPA, PLCB2, MDM2, IFI27L2, RNF166, NLN, ANXA1, MARCHF2
Column: 41514_2024_185_MOESM6_ESM.xlsx-Mono_non-classical-name

Genes (68): FCGR3A, LYZ, TES, DDX39B, DUSP2, ITGB2, LITAF, TSC22D3, UQCR11, BCLAF1, RPS21, S100A9, IFITM1, CEP78, SRSF2, EGR1, LDHA, JUND, S100A11, MYBL1, HSPA5, BTN3A2, RPL36A, BIN1, DUSP1, H1-4, ARHGAP9, FOSB, SYTL3, EPB41, ZFP36, CASP8, KLF6, JUN, RPS10, HAVCR2, EIF1, PRPF38B, PYHIN1, MIF, MGAT4A, CD69, TXNIP, PARP8, RSRP1, KLRC2, SKAP1, ANXA11, CANX, ERAP2, SYNE1, GZMB, SMCHD1, CLASP1, IER2, BTG2, JUNB, PPP1R15A, FOS, PIK3R1, CD3E, RPS26, DDX3X, LYAR, CST3, XPO1, HSP90B1, AOAH
Column: 41514_2024_185_MOESM6_ESM.xlsx-NK_CD56-high-name

Genes (108): DDB2, JUN, ITGB2, FMR1, CCL3, MIF, HLA-C, SAMSN1, NABP1, ERC1, HLA-DRB1, LYZ, ANKRD36B, SOD2, ANXA5, NSF, CST3, GBP3, MARCHF2, PSTPIP2, PRMT2, BIN1, SAMHD1, PTGER4, DDIT4, MRPL23, ZEB2, DERL1, JUND, ARHGEF12, TIMP1, EGR1, HLA-DRA, ARRDC3, S100A9, NDUFA13, UBA6, DCXR, DGKE, XCL1, ERN1, LYST, PRDM1, TIGIT, SPOCK2, CD8A, IFITM1, AGTRAP, GTF2H2, CD3E, MAST3, RPS21, APOBR, CREM, MCL1, NMT1, CITED2, ARHGAP9, KLF6, PPP1R15A, EBPL, RNF139, GK5, RPS10, CCL5, KIF21A, CHI3L2, KCNAB2, BCR, CD44, PLIN2, IL18R1, FOS, CEP78, CRIP1, UQCR11, THEMIS2, ARF5, TSPYL2, LGALS1, PSMA2, TSC22D3, YTHDC2, UTY, SLA, MYOM2, RAMP1, KDELR2, S100A8, LAIR2, SOCS1, ZFP90, HLA-DPB1, RPS26, C6orf62, FOSB, RPL36A, ARID5B, SERPINB9, SYTL2, JUNB, PPP2R5C, PDE3B, PCSK5, DUSP1, SLC4A7, LTB, ZFP36
Column: 41514_2024_185_MOESM6_ESM.xlsx-NK_CD56-low-name

Genes (653): MYH9, PRF1, ATP11B, RPL26, CDV3, CMC1, PRRC2B, EFHD2, ANKRD36, KLRG1, CLEC2D, RPS18, RNF149, KMT2C, MACF1, IFITM2, RPS9, ST6GAL1, MATK, METRNL, SLFN12L, ARHGAP25, CDK17, TTC17, SETX, YWHAQ, TPR, PNPLA8, PRKDC, CYTH4, PARP8, FNBP4, RPL39, CCL4L2, MIA3, ATP2B4, PCM1, RECQL, NDUFA13, DDX6, SERINC1, ARL4C, KLRC1, EML4, GPR174, HTT, TNRC6B, EPRS1, CD74, TMC6, APLP2, ZBTB38, NRDC, TXK, ERAP1, CNOT4, RPL37A, FOS, S100A4, RNPS1, CYLD, THUMPD1, SLC25A24, ADSS2, ARAP2, DERL1, IER2, ZC3HAV1, CDK12, NEMF, SQSTM1, IGF2R, AKNA, HSH2D, CLIC3, CD84, RPS17, YME1L1, SPAG7, JUNB, FMNL1, DDX39B, NUB1, MSN, SAMD3, ITCH, JUND, NIN, RAB29, PHF3, PDE4D, RPL27A, RNF19A, GTF2I, PIP4K2A, MT2A, LRPAP1, PRKX, LYST, NDUFB1, PRMT2, TMED5, HIPK3, PCSK7, RUNX3, USP28, MT1F, USP34, FNBP1, PARP4, TPST2, CTDSPL2, NKG7, HOPX, RICTOR, SLK, NKAP, TBPL1, IKZF2, DYNC1H1, ZC3H13, DGKZ, STAT4, GSPT1, SYNE1, DDX3X, IVNS1ABP, SRSF7, EIF4G2, DOCK2, PIBF1, ZEB2, STAT1, AKAP13, TRAF5, ZNF276, ATP2B1, RPS26, SF1, RASAL3, CAPN2, APMAP, KLRC2, EHMT1, IQGAP2, CD3G, SRRM2, XRCC5, ARRDC3, INO80, TSC22D3, SPEN, PRKAR1A, SLC38A1, PPP1CB, MARK3, PAFAH1B1, XPO1, TNKS2, IL7R, COPA, TAOK3, CCNH, RRBP1, PKN2, WAC, LRRFIP1, PIN4, ITM2A, CLEC2B, REEP5, RPS27, PIK3R1, CHD1, PTPN4, CSGALNACT2, ZFX, SLC2A3, GON4L, BUB3, CD96, DDX5, EIF2AK1, KLF6, LCP1, STK39, PLEKHA1, EEF1B2, CD300A, DUSP2, CUL3, KLRD1, NCOR1, SLA2, PYHIN1, LASP1, PPP2R5A, SMG1, MAPK1, TRAM1, CDKN1B, ZNF683, PACS1, AKAP9, PTPN22, FOSB, RPL9, PSAP, RRAS2, MARCHF7, PPP1R10, CLTC, CREBZF, GATA3, KLF13, OPTN, NCOA7, CNOT6L, MT-ND6, GAK, RBM39, TM9SF2, WIPF1, NKTR, EGR1, RNF168, USP48, HP1BP3, MT-ND5, PIK3AP1, GOLGA8A, HNRNPU, TAGLN2, SYNE2, SYNRG, CCL5, PITPNC1, LGALS1, CD226, CASP8AP2, SYTL2, C12orf57, LEPROTL1, UBE2I, IL2RG, CANX, DOCK11, ATP8A1, PDCD6IP, TAF15, NCOR2, SPTAN1, FAR1, UTRN, SYAP1, ANKLE2, DNAJC1, CAST, CD8A, TGFBR3, JAK1, RNF216, ERLEC1, UPP1, VPS4B, TIGIT, RNF166, RPS8, HMGB2, RPS25, C12orf75, EZR, ID2, KIR3DL2, EMB, FYN, ATRX, ATG5, MTSS1, STAT3, RAB27A, ZMYM2, PDIA3, CX3CR1, VPS13C, CD27, GLG1, DNAJC15, USP15, WTAP, ZFP36, SPN, PDZD8, PIK3IP1, TNFAIP3, STK38, PPP1R15A, SERPINB1, BLTP1, DNAJA1, ETNK1, NR3C1, TACC1, PAXBP1, MT-CO3, CD46, EIF5, GZMA, STIM2, PDE3B, MAP4K4, ARPC1B, NSD1, KATNBL1, ANAPC5, SF3B2, SACM1L, COTL1, ARCN1, SLC25A6, CDC42EP3, BROX, HNRNPA3, APOL6, ASCC3, IDS, ZNF207, TC2N, ALG13, FCGR3A, MAP4, KIDINS220, COPS2, PNRC1, BRD10, ARID5B, SAT1, FAM111A, PTPN1, SETD2, EIF3A, CMPK1, SMARCA5, CD164, RSF1, ZBTB1, NCR3, RBBP7, NSA2, UBR2, SAMHD1, CCDC167, GPATCH8, PPP4R3A, PPP2R5C, GNAI3, PAPOLA, ATXN2, RPN1, ODF2L, VCL, CCNDBP1, GZMB, DDHD1, DNAJB14, MOB1A, TRAPPC10, LITAF, BPTF, FLNA, MIEN1, TRAPPC2, WBP11, PHF20L1, GALNT10, GPR65, CRIP1, EPC1, HLA-C, ZC3H18, DNAJC3, CPT1A, ARHGAP26, RSRP1, RPS11, SPCS2, USP47, BOD1L1, VAV3, RNF213, RPL23, C1orf21, RPS29, BCL2, SUGP2, RPL37, ERN1, RORA, PRPF8, SERPINB9, CDC42, KIR3DL1, SMC1A, EPS15, APPL1, RIOK3, SPOCK2, TUBA1A, H1-2, SELL, LNPEP, CAND1, MYBL1, PHF10, LRBA, ANKRD36C, NAP1L4, TXNIP, TRIM38, APBB1IP, KAT6B, CD69, NCALD, AIF1, OSBPL8, USP3, RB1CC1, RPS6KA3, H1-4, RPS21, DNTTIP2, ANXA6, SPECC1, OGT, ARIH2, ENPP4, ATF7IP, SAR1A, ANXA4, ITGA4, DGKD, PTPRC, TUBGCP2, TGFB1, PPP4R3B, TMX4, CALCOCO1, RPS10, S100A8, SRSF2, TNFRSF1B, NOSIP, SLC4A7, SPON2, RPS5, CDK13, ANKRD11, IRF1, SAMSN1, ZNF292, CEP350, CD320, SYTL3, CREBRF, RGS10, HERC4, ZFP36L2, HSP90B1, STT3B, CD99, TLK1, MOB2, RPL38, UHRF2, RBM33, XCL2, CHD2, DOK2, ATM, PHC3, PRDM1, SERINC3, DNM1L, INPP5D, ACIN1, AOAH, NAA50, H1-3, RPL22, AGTPBP1, RAP2B, DUSP1, ACTN4, LPCAT1, CD7, KLF3, GLS, CCDC88C, SYNGR1, ANKRD44, S100A9, SF3B1, RFTN1, IL2RB, CDK2AP2, HELZ, AKT3, DOCK10, HLA-DRB1, CD3D, ARHGAP9, PICALM, SMCHD1, REL, NPC1, BIN1, YWHAZ, PRDM2, MTPN, NUCLEOLIN, BTN3A2, DHRS7, GRB2, GATAD2A, SMARCC2, CCL4, ADAR, CASP8, KDM5A, JUN, VAMP5, RPL31, TBX21, ZNF638, SH2D2A, WAPL, BTG2, TLN1, RAPGEF1, CEP78, SELPLG, IFITM1, RASGRP1, ASH1L, RHOH, MT-CYB, HSPA5, ZNF267, STOM, H2AC20, TTC3, ADD1, ZNF148, PDGFD, PPP1R12A, VPS35, HCLS1, LDHA, ZNF394, CMIP, ADRB2, SH3GLB1, IQGAP1, PSMD12, PRP4K, YPEL5, SRGN, IL10RA, ELF1, CD6, LYAR, SPAG9, FMR1, ANXA5, TPM3, ITGB1, FKBP5, RPL12, LTB, SRPK2, SLC5A3, GPRIN3, SLC20A1, RBL2, GADD45B, WDR26, ROCK1, TMOD3, ATXN7L3B, ARFGEF1, PSMA2, G3BP2, KIF2A, FBXW7, ANXA1, KPNA4, BDP1, FYTTD1, TAX1BP1, SFPQ, TM9SF3, PTBP3, CDC50A, BHLHE40, ARGLU1, DIAPH1, RPS28, LYZ, SIK3, GNLY, ITGAM, SMAP2, HLA-DQB1, ESYT2, EPB41, XRN1, C6orf62, BZW1, MYO1F, CCT6A, CITED2, SEL1L3, CBLB, COQ10B, GZMH, CAPN12, MT-CO1, GOLGA4, EP300, RPL36, DOCK8, PPP3CA, PREX1, BCLAF1, TMED10, ADNP, PTPN12, N4BP2L2, S1PR4, RPL36A, CENPC, IFNGR1, GOLGB1, UBL3, AHNAK, PJA2, MCL1, RNF125, CD63, APOBEC3C, SPCS3, DMTF1, CCNL1
Column: 41514_2024_185_MOESM6_ESM.xlsx-NKT-name

Genes (16): RPL27A, RPL37, RPS21, RPL26, JUN, RPS10, RPS27, ANP32A, RPS23, RPS29, RPS26, RPL41, JUND, HLA-C, RPL37A, RPS18
Column: 41514_2024_185_MOESM6_ESM.xlsx-Tdn-name

Genes (545): YME1L1, HMGB2, VPS13C, PPP4R3A, PTPN1, ARID5B, RNF213, ARFGEF1, MT1E, RSF1, MAP1LC3B, CD96, ARF6, CITED2, KIF21A, LRBA, STK38, IKZF3, DERL1, GBP4, STAT4, NCOA7, LCP1, CAST, ZNF207, SYTL2, PCM1, RPS10, CEP350, WASF2, ITGA4, RPL26, SPEN, GABARAPL1, EPC1, NFE2L2, DNM1L, PIK3R1, NPC1, PICALM, ZNF800, TSC22D3, SLC4A7, NFKBIA, TUBA1A, CSNK1G3, DOCK10, CLEC2B, PTGER4, FCGR3A, NOSIP, STT3B, CAPRIN1, BMAL1, S100A9, EML4, MIA3, SLC2A3, JUN, UTRN, MT2A, CDK12, BCR, XRN2, RTKN2, MBP, USP15, MXI1, KANSL1, SF1, CCNH, NUCLEOLIN, DDT, ZFP36, LNPEP, ATRX, SNRNP200, CDKN1B, IFNGR1, TLN1, SEL1L, SH2D2A, RIGI, SRRM2, HLA-DRB5, IGF2R, PRF1, SRSF11, LTB, ILF3, EMB, CERK, TAF15, SLFN5, RNF115, CCNL1, SPAG9, TMX4, PHF3, BBX, FKBP5, SACM1L, NR4A2, PPP2R5A, GALNT3, XPO1, KMT2A, IDS, NR2C1, TNKS2, PIP4K2A, COPA, ITSN2, CMPK1, APOL6, DDX5, ANKRD11, SMAP2, ELF1, HSPA4, HSP90B1, PLIN2, RPS21, HIPK3, PDE3B, ITGB2, H1-4, JUND, SLC38A1, DDX39B, PPP1CB, MT-ND5, STK24, CDC37, RBM25, ANKRD44, TYROBP, JUNB, TAX1BP1, BRD1, SMG1, ID2, ERN1, MDM2, HLA-DQB1, CASP8, DYNLL2, GOLGA4, RPS6KA3, GON4L, FLNA, IQGAP2, XRN1, PJA2, DENND2D, SORL1, CEBPB, RASGRP1, RORA, RAC1, RPS5, JMJD1C, TRIM22, MGAT4A, ZC3H13, KAT6A, MARCHF7, KMT2E, ARRDC3, BZW1, WAC, B4GALT1, KMT2C, RNF19A, DMTF1, IL18RAP, BDP1, GCC2, GSPT1, CHD1, ADGRE5, DDX3X, PLEKHA2, ST3GAL1, APMAP, DUSP2, PPP2R5C, RPS26, MSN, TTC17, DDHD1, CAPZA1, GZMH, RPS29, CYTH1, ZFP36L2, PTPN4, HNRNPC, FGFBP2, SAMHD1, TFDP2, YWHAZ, RUNX3, PRDM2, CD164, RNF125, PARP14, ZC3HAV1, RNF149, SETD2, GATAD2A, EPB41, GOLGB1, PRKDC, USP48, TRPM7, H1-3, TTC39C, PCSK7, LITAF, TRAPPC10, CHD3, PRDX1, NR3C1, OXNAD1, SF3B1, HOOK3, YPEL5, FYTTD1, BLTP1, CD27, ZNF292, MXD4, AKIRIN1, LPP, PPP1R12A, MACF1, SOCS1, VAMP2, DR1, GATA3, G3BP2, UQCR11, MYH9, SIK3, DHX9, PAFAH1B1, WAPL, TMED5, ADNP, STIM2, TRAF3IP3, ARID4B, CANX, VAV3, RPL41, PXN, KLHL24, PHACTR2, YTHDC1, TMPO, KDM5A, SRGN, BRD4, RSRP1, SP3, LRRFIP1, SAT1, WNK1, PARP8, LAMP1, NRDC, LBR, ACTG1, STAT3, TIPARP, PTPN12, GPR65, IL10RA, JOSD1, PHIP, EPS15, NKTR, CHD2, SRSF10, TERF1, FNBP4, NDUFB1, SEMA4D, PBXIP1, STAG2, CISD3, C6orf62, RNF166, ARID1B, CNOT6L, ICE1, TRIP11, TNRC6B, CREM, CRIP1, SYNE2, CYLD, DUSP1, BTN3A2, ANKLE2, RPL36A, SYAP1, PARP4, ATXN1, NUB1, DYNC1H1, TPM3, TRIM38, TC2N, UBA6, GNPTAB, PNN, CCDC82, GPATCH8, AHNAK, PDE4B, PLCL2, AGPAT4, H1-2, CBLB, CYCS, SCAF11, PITPNC1, SLA, FOSL2, CCL4L2, HCLS1, KLF6, ZNF638, IREB2, THEMIS, ITGB1, SPTAN1, TPST2, LDHA, EP300, BRD10, C1orf162, PHF20L1, SMARCA5, AIDA, RIOK3, ATP2B1, ANKRD36C, CD46, GZMB, DIAPH1, ARHGAP9, TPR, ATP2B4, CCL4, GNLY, ZEB2, TNFRSF1B, RBM39, RPL36AL, ZC3H18, REL, DGKZ, ADAR, SYTL3, ZBTB38, THOC2, EGR1, PRRC2C, KLRF1, KLHDC2, LPIN2, SFPQ, DNAJB14, CREBZF, GPRIN3, ARHGAP26, CD44, TXNIP, RBM5, CD69, PRDM1, RICTOR, PRKACB, ATF7IP, H2AC20, ARL4C, RPL8, PRPF8, LPGAT1, PTPRC, GLS, NUFIP2, CDK17, STK17B, SENP7, GLG1, TAGLN2, ETS1, CHD8, APPL1, MT-ND6, MCL1, GGNBP2, DDX6, BOD1L1, ZNF394, CTSS, NIPBL, AOAH, KLF3, SAMSN1, CDC73, SRSF2, CTDSPL2, INPP5D, EFHD2, OPTN, SQSTM1, SAMD9, MON2, CMIP, TRIM44, AKIRIN2, PRKCB, HSPA5, HERPUD1, BPTF, VPS13A, ERAP2, INTS6, UPF3A, FYN, TMF1, PHC3, ODF2L, USP34, CALCOCO2, BUB3, GNG2, EIF4G2, FRYL, KLF13, NCOR2, SYNE1, ANP32E, FAM13B, CLEC2D, PPP1R15A, TGFBR3, BRWD1, MYBL1, NAA50, DNAJB6, PPP1R10, C1orf21, PRKAR1A, TMOD3, FNBP1, KDM2A, UBR1, PCGF5, UHMK1, FOS, WIPF1, BAZ1A, CCSER2, BTN3A1, TOP2B, ACIN1, CXCR4, ZBTB1, ASXL1, MYO1G, MAP4, USP28, ROCK1, EIF3A, SELL, ARAP2, BHLHE40, RSRC2, TSPYL2, ADSS2, NIN, ATM, RPL37, IQGAP1, HLA-DRB1, RNASET2, HELZ, PYHIN1, PRPF38B, SLAMF6, RBL2, HERPUD2, DNAJB1, PTMS, ARHGAP30, PDE7A, CD55, RNF168, IER2, HNRNPA2B1, CST3, DDIT4, HNRNPAB, HNRNPU, RAPGEF1, SLA2, JAK1, PRP4K, PNRC1, SPTBN1, PTBP3, SRSF7, PSMA2, TRA2B, BTG2, CDK13, BTG1, UBR2, LYZ, FOSB, PTPRJ, BCLAF1, PTPN22, VCL, TNFAIP3, METRNL, HP1BP3, GIMAP1, CDV3, ATP8A1, MAP3K2, PIK3IP1, APBB1IP, SETX, CD84, SMCHD1, MAP4K4, RAD21, AKNA
Column: 41514_2024_185_MOESM6_ESM.xlsx-Tgd-name

Genes (1012): GATA3, TRAPPC3, NIPBL, CD47, CNTRL, HNRNPF, CD84, HDDC2, HPGD, NDUFS8, LGALS1, PSIP1, CPNE3, TMED2, CANX, ATP2B4, PGK1, ADRM1, DYNLRB1, ROCK1, FHIP2A, EIF5A, FXYD5, RNF19A, TMEM116, SNRNP40, GADD45B, ANXA6, TIFA, NDUFV2, PDCD6IP, PPP1R12A, CCNG1, ELOVL5, CD96, HOOK3, BSG, TSPYL2, ADH5, RAP1A, ACAP1, TSC22D4, OGDH, ARFGAP2, SH3BGRL3, BRIX1, DEF6, CCT8, BTN3A1, CNPPD1, SAMD9, LENG8, PSMC4, PRMT2, FAM117A, EBPL, DHRS7, TRIP11, RRP36, NSMCE3, CLEC2D, SFXN1, ZNRF2, PIK3R1, ETS1, EVI2B, PARP14, CSNK1G3, SRSF8, ZYX, ARF6, SMG1, ECH1, CCDC167, CXCR4, SRM, CLDND1, RILPL2, MARCHF6, ARL6IP5, CD53, BAZ1B, YWHAH, UBC, ANXA2, ITGA4, SMDT1, RPS6KA5, CASK, MIF, PDE4B, VPS51, SDF4, TMEM50B, ANAPC5, SYNCRIP, C12orf75, MLF2, BIN1, CCNL2, TAGLN2, HNRNPU, ARRDC3, COMMD2, ICAM3, CDR2, CDKN2D, PYHIN1, SIPA1, WBP2, PTTG1, DGKA, STAT5B, ZMYM2, PTBP1, REL, FDPS, UBE2I, EIF4G2, EZR, HSPA9, ZBTB38, RTN3, JUNB, VMA22, MRPL11, SRSF3, ACTR3, EXOSC6, TMEM167A, ST8SIA4, ANXA5, SYNE2, MAD1L1, HSPA5, TRAPPC1, GSTK1, OTUD5, LRBA, MRPL42, GLRX, RIOK3, PTPRC, DERL1, ARHGAP25, MYH9, RPL34, RPS10, RPN2, RCSD1, CAPN2, DUSP1, SPPL2A, WSB1, CHD2, TBC1D10C, OTUB1, ALOX5AP, ARL16, DUS1L, DAZAP1, H1-4, CCNK, PIM3, PRKAG2, PCMT1, CITED2, CSGALNACT1, RHOA, HNRNPLL, PHIP, HOXB2, PPP2R5E, S100A9, ATP6V1F, DNM2, CHMP1B, GCNT4, PSMC6, PUF60, P4HB, RNPEPL1, LAMTOR2, IL10RA, SSU72, USP15, IFITM1, PFN1, GGNBP2, FLT3LG, GBP4, NDUFS2, POLR2C, PPDPF, BRD10, PDE3B, HERPUD2, PLK3, GADD45GIP1, TMEM141, RAD23B, CTR9, SRPK1, USP12, H2AJ, POLR2E, TPM4, CHIC2, PTGES3, PRPF8, AP2S1, YPEL3, DDX17, ANKRD12, BRD4, TOPORS, EIF1, CNIH1, SF1, FDFT1, GUK1, LSM14A, ANXA11, OPTN, BRAF, TGFB1, PIM2, DUSP2, PSMD11, PLAC8, MOAP1, EMC10, USP7, VCP, SF3B3, HLA-C, ACTG1, CORO1A, MYO1G, SNF8, TRAM1, SEC31A, ARID4A, RAC2, TFRC, PKM, LDHA, CTSA, ATIC, DDA1, MRI1, MRPL41, PSMB3, PPP1CC, CCT6A, MYO1F, MLEC, TM2D1, SRSF10, PPP4C, SMC4, GRB2, ARID5B, TUBA1A, KDELR1, NUCB1, GBP5, NABP1, HMGB2, EXOC4, PPP1CB, BIRC3, CYBA, DPP8, VAMP2, YIPF5, IRF2BP2, LFNG, TMEM59, PSMA7, MPRIP, CASP1, CHD1, CYRIB, CD63, RPS17, SCAMP2, CTLA4, TPP2, MKRN1, NCF4, TIAL1, RAN, ABTB1, SCP2, SSBP4, MAP7D1, ACAA1, GNAI2, H2AZ1, SUSD3, KDELR2, PPP1R11, MARCHF7, SAFB2, RAB5A, GLCCI1, PSMB10, ARF5, CENPK, SNX17, DGKZ, MX1, C21orf91, HPRT1, HAGH, ACTR2, DAP3, ZNF33A, MLLT6, EPS15, SLC39A10, SMARCC2, BRK1, PPP6C, KRCC1, AQP3, CENPC, CDC42SE1, PPP4R3B, PNN, UBE2J2, NPEPPS, VAMP5, ZFR, AUP1, SOD1, MVP, ZBTB1, UQCRC2, UBE2N, MCL1, CTDNEP1, API5, PPP1CA, IER2, CAST, RORA, TXN2, MORC3, XPO1, FAS, ZNF831, CD4, CORO1B, AIF1, THRA, PSMB1, EMC7, SSNA1, UPP1, RASGRP1, FAM76B, TSR2, TAF9, CYB5B, DBNL, MAP3K1, MRPL23, TMEM179B, GLIPR1, AURKAIP1, DR1, RNF126, NAAA, YWHAB, CCND2, TAF3, EIF5, ANP32E, ATXN1, MRPL9, FOXP3, KXD1, SLC35D2, PIP4K2A, PITPNB, PHC3, FLNA, CAPNS1, DYNC1H1, INPP5D, CAPZB, TALDO1, ERH, CBX7, EVL, FKBP8, SBDS, RPS29, RPL31, SLA, PPIB, TRIM22, C1D, PYM1, BTG2, ANAPC11, ADAR, BCAP31, ADD3, FUT7, CCDC186, PHF1, PARK7, MED15, SRSF6, ITGB1BP1, SRRM2, GTPBP6, TOB1, CSTB, VAMP8, HERPUD1, EPM2AIP1, LDHB, PPIE, KRTCAP2, HECTD1, SPEN, C14orf119, ATG5, UCP2, CD44, LAPTM4A, ZMYND11, LSP1, H3-3B, CCDC88C, AHSA1, CCM2, YPEL5, ZC3HAV1, C6orf62, VPS28, DCTN2, JUND, JUN, PPP2R5C, ABHD17A, GSK3B, ABHD3, RNH1, RNF214, ITGB1, STK10, HTATIP2, HLA-DRB5, YWHAE, MT2A, CCDC107, UBL3, ATP8B2, CST3, RNF113A, PHF3, ZNF83, MKNK2, CALCOCO2, TSPO, BTN3A2, AP2M1, RFTN1, IL2RA, KLF6, XRCC6, SRSF4, LRP10, HSP90B1, GLTP, TIAM1, ODF2L, BLTP1, CSNK2A2, C19orf25, KIF2A, HLA-A, CERK, GNB2, DDX6, SRGN, SCAND1, RHOH, STX8, WTAP, CD164, TRAF5, UPF3A, GAPDH, REEP5, DNAJA2, ARF4, PCMTD2, SECISBP2, MTCH1, R3HDM4, PHYKPL, TMEM165, NUMA1, CDC42, ACIN1, UBR5, NDUFA10, RBBP6, JAK3, EIF3A, SRSF7, DOCK11, CGGBP1, ELK3, BROX, LGALS3, SUPT20H, TLN1, RAP2B, CD99, SDHA, SURF1, SIT1, PPP1R35, P2RY10, RPL27A, SMCHD1, IDH2, TRIM38, TAB2, N4BP2L1, SLU7, GCC2, MGST3, THOC3, ARPC2, MSI2, NSA2, TRABD, PHACTR2, HELB, TSPYL1, ITSN2, GNG2, CCR4, HEBP2, ARHGDIA, PLP2, LPAR6, TTC17, ZNF292, ZBTB24, ATRX, VIM, PPP3CC, SERINC1, HNRNPA2B1, TPI1, HDAC1, SVBP, RPL37A, SH3BGRL, ZFX, RSRP1, EWSR1, BZW1, TMBIM6, HLA-DPB1, PPHLN1, AKIRIN1, CD69, UBQLN2, KIF5B, CAPZA1, LAT, DDX39B, ACTN4, CASP8, TCEA1, SAMSN1, MAN1A2, FGFR1OP2, EP300, IRAK4, CXCR3, HELLS, ATP6V0B, SMARCA2, CAB39, TMED5, PRR13, CCNH, TMC6, ZNF101, FYTTD1, TMEM14C, CYP20A1, DGCR6L, CSK, DCTN3, SRSF2, EIF4A1, MOB2, GPRIN3, PREX1, TMEM63A, GRAMD1A, RAB11A, ATP2B1, CDK13, SAR1A, TANK, WDR1, SURF4, TAGAP, UTRN, DUSP16, ORMDL1, PHF20, RNF149, HSPA8, ARRDC1, BIN2, ARL4C, RPRD2, ARPC1B, SMARCC1, SLC25A6, PRKAR2A, PCBP1, PGAM1, PPP2CA, ADK, CFLAR, EIF4A2, IKZF2, ETNK1, SACS, BRWD1, NUCB2, ANKRD36, PSMD12, ENO1, MBD2, DNAJC7, NR1H2, ANKRD36C, OS9, TBCB, SATB1, CD28, HM13, NKTR, ARHGAP9, HERC4, CSNK1G2, MRPL50, HBS1L, IDS, ARF1, MIEN1, ATP1B3, DCP2, RBM39, NME3, ZMYM5, FBXO7, CYLD, WWP1, EGR1, UBALD2, PBXIP1, SAMHD1, RNF166, CIB1, DDB2, H2AC20, STAM, RAB5C, SP3, ASXL1, UHRF2, ZFC3H1, VMP1, RAB11B, TNFRSF25, DPP7, MXD4, CACYBP, S100A6, IL7R, HLA-DPA1, LAMP2, RAD21, OAZ1, MAP1LC3B, MAPK1IP1L, PLCL1, PACS1, KLF2, SNX20, MAP4, PTPN6, RPS21, TSC22D3, ZNF24, HSPE1, CRTC3, PPM1G, NCK2, ZNF394, ASH1L, SUN2, CLIP1, SFPQ, STK4, ZAP70, HNRNPH1, SUMO1, TMEM9B, CHCHD1, BRD2, DDX3X, ZNF274, YME1L1, NHERF1, SPTAN1, TBCC, PTGER2, IFT25, DNAJC1, ARHGEF1, UBLCP1, EID1, LMAN2, PNPLA2, ATP6V0E2, ANKRD36B, MOB1A, NUDT5, TTC39C, RNF114, TMEM259, PRDM1, RAD23A, NDUFAB1, CFL1, SF3B2, CCDC141, SEPHS2, FBXW7, CNBP, STING1, RTKN2, HADHB, NDUFB1, FUS, CERS2, STIM2, CNPY3, ZNF92, PTBP3, PCSK7, CLIC1, GPR155, PRELID1, GLG1, ERO1A, PSMD8, TNIP1, RAB29, CMTM3, GLS, SESN1, LSM12, DNAJB14, PPP1R10, BCLAF1, PAG1, VKORC1, HSP90AA1, CRIP1, CDC25B, RALY, NCOR2, ACTB, STUB1, S100A4, NEMF, LNPEP, RHOG, EMB, F5, SHISA5, OTUD1, TBC1D4, APOBEC3C, TMC8, AHNAK, HLA-E, RHOT2, NAE1, ACTR1B, METTL23, PPP3CB, NFAT5, RRP7A, ARHGAP4, WNK1, SOS1, DDHD1, CCNDBP1, TTN, TERF2IP, TULP4, PPP1R18, EXOSC1, RABAC1, TIGIT, JADE1, MMADHC, ARHGAP5, CMTM6, SEL1L3, IL32, SLC4A7, SERPINB9, FAM120A, TRIM14, S100A8, SKAP1, H1-2, CAMK2D, GCHFR, FDX1, FMNL1, PDIA6, RNF167, MDM2, CHORDC1, DDOST, SORL1, USP14, IREB2, NMT1, DNAJB1, MDH1, MTERF4, RABL6, SYTL1, CCNL1, TUBB4B, S1PR4, STAT3, RNASET2, CDK2AP2, EPB41, RBCK1, EML4, CKLF, PUS7L, YY1, LYZ, TMEM50A, RICTOR, VOPP1, EFHD2, ZFP36, CLTB, RPS24, TMEM238, ALG13, MARK3, NUDT2, TUBA1B, MT-ND5, GOLGA4, SLC3A2, HLA-DQB1, FNBP1, SHKBP1, CIRBP, EVI2A, APH1A, HNRNPA0, CHMP2A, FBXO22, RAB11FIP1, PRKX, LRPAP1, ANAPC10, GOLGB1, TRAF1, TNFRSF1B, CHD4, IQGAP1, RPL26, ODC1, ADD1, RANGRF, EIF2AK2, FNTA, STK24, PRPF38B, CPNE1, YWHAQ, PPP4R3A, PRDX2, PRDM2, POLR2F, COTL1, RGCC, ALDH9A1, NDUFS7, RPS27, SAT1, TNFRSF4, ABHD14B, FAM89B, CTDSP1, CSNK2B, TOR1AIP2, FOS, KLHDC2, FOSB, PPP1R15A, ABT1, IL2RG, MGMT, MAZ, TMF1, TTC14, FAM50A, H2AZ2, ADAM10, GNAS, POLR1H, SQSTM1, RPL36A, DAZAP2, DOK2, INTS6, RNF139, EIF4E2, COPE, HCLS1, RGS14, RTN4, RRP1B, SMC6, TADA3, PPM1B, HNRNPAB, RAP1GDS1, GALM, TMX4, HACD4, GPR174, ARPC4, NAA10, ZNF622, NT5C3A, CRTAP, TCF7, BBX, KMT2E, PTEN, BAX, CMAS, SYNE1, USP48, VASP, UBE3A, IDH3G, ARL2BP, ZFAND5, OSBPL8, CTCF, SRSF1, MPHOSPH10, CAP1, CREBBP, TSN, SRP9, LTAP1, HACD1, PLEKHJ1, RPL38, PSPC1, THAP1, IFNAR2, RPS26, ZC3H7A, ARID1B, BUB3, FBXW5, SGTB, COPS6, GPCPD1, PKN1, MT-CYB, ZNF267, EFCAB14, CMPK1, PDIA3, LAMP1
Column: 41514_2024_185_MOESM6_ESM.xlsx-Treg-name

Genes (67): LYZ, JUND, JUNB, PTGDS, HLA-C, MDFIC, RPL36A, HLA-DQA2, CD164, PPP1R15A, RPS17, PSMA2, MRPL23, SRSF7, TSC22D3, SMARCA5, ARL6IP6, BCLAF1, FOS, STK17B, SLC20A1, ARHGAP9, ARHGAP24, SYCP2L, DDX3X, DUSP5, CCNL1, EIF2S3, PLXNA4, HLA-DRB5, COBLL1, ENO1, KDELR2, CD52, SEL1L3, ODC1, H1-4, COX5A, RUFY3, RPS26, RGS1, IL10RA, ARF5, DDX39B, SLC25A6, NMT1, MRPS6, HNRNPA0, TUBB, FOSB, EIF5, LCNL1, SOX4, LDHA, KCNK17, LAPTM4A, HNRNPH1, RPS21, MAPKAPK2, OGT, IER2, RPS10, DRD4, TMEM38B, IDS, CD4, ZFP36
Column: 41514_2024_185_MOESM6_ESM.xlsx-pDC-name

Genes (35): RPS3A, RPS29, RPS3, MT-ND4L, SLC25A5, RPS19, HLA-DRB1, RPL7A, CD79A, RPS7, RPS4X, FCRL5, KLF2, RPL12, PCBP2, RPL23A, RPLP0, RALGPS2, HLA-B, RPS2, RPLP1, RPL19, FTH1, HLA-DRB5, RPL26, RPL14, CD74, RPL35A, WDR83OS, RPL6, HLA-DQA1, RPL37A, RPS26, RPS12, HLA-DQA2
Column: 41514_2024_185_MOESM7_ESM.xlsx-B_atypical-name

Genes (685): CRIP1, SETBP1, EIF4H, THRAP3, PAK2, WARS1, CCND3, ASH1L, SRSF4, SKAP2, MYC, HNRNPA0, NDUFB10, PCBP2, OFD1, LAPTM5, BAZ2A, TBC1D22A, PYCARD, EBI3, ANXA4, NSA2, XRN2, EEF1B2, RPL22L1, EIF3D, TNFAIP8, MDH2, STX7, RPL38, A1BG, LAMTOR5, SRSF11, FNBP4, EFCAB14, ZFP36, MYL12B, AFF3, HLA-F, EIF3G, SH3BGRL3, PPDPF, TMT1A, NCKAP1L, SCAND1, S100A11, TAOK3, U2SURP, BIN2, LYST, KMT2A, UBXN4, STK4, STK17B, SEC63, GRAMD1C, CRIP2, PNPLA2, NBPF14, ATP6V1F, SRSF1, TMPO, HLA-B, LPGAT1, RPL12, ADD3, BTLA, PLEK, NEMF, CCAR1, ARF1, ITSN2, SMC6, CIRBP, OGT, HMGA1, SLC75A1, LAMTOR1, AKAP9, TSC22D3, TMEM219, GLIPR1, ACP5, RCSD1, MT-CO1, KPNB1, PIKFYVE, IMPDH2, GSTK1, DDX46, TNRC6B, GYPC, TMBIM1, STAG2, CALR, TFEB, HLA-DQA2, UVRAG, CORO7, HNRNPU, CXCR4, ARPC5, ARGLU1, CHD1, TESC, SENP6, ALOX5AP, RPL36AL, ARHGAP24, H3-3B, SRRM2, NFKBIA, TUBB4B, TEX264, SMG1, SON, SP140, TXN, ABLIM1, USP8, PCF11, MYCBP2, SEC62, TRAF5, CCS, BCLAF1, GPS2, RPLP1, NR3C1, SMAGP, PPP1R2, ENSA, SSR2, ALKBH7, HSP90AA1, RILPL2, CPNE5, CD180, SLC25A39, RNASET2, PKM, PCM1, ACP1, NIPBL, COBLL1, CAPG, SLC25A5, CYB5R3, MORC3, ZNF292, CNBP, CD72, LRPAP1, KDM4B, NDUFA7, ARL6IP4, RAC1, DDX6, DDIT4, GAPDH, CDC37, FGD2, MT-ND1, JMJD1C, RAN, EID1, ARHGDIB, ABT1, RPS20, TNKS2, SWAP70, EEIG1, CYFIP2, PSMB9, PTPRC, ZNF296, ATM, NCOA3, PIM3, ACAP2, PRPF38B, ANXA11, JUNB, BRD4, DDX3X, TTC3, CHD2, SHKBP1, ECH1, COPE, PHB1, BAIAP3, SET, BCL11A, ARF5, JAK1, ATF4, PPA1, IKZF1, PLEKHJ1, NDUFB8, HSH2D, LIME1, PSMB1, UNC119, ARL5A, GPX4, IER2, ETS1, RBM39, GPSM3, PRDX2, MYH9, EML4, MS4A1, VPS4B, RPLP0, NR1H2, ACO2, DCXR, NME3, TOMM22, EIF3K, ARHGDIA, STK17A, HNRNPH1, SNX10, INPP5D, PRRC2C, CYBB, ARL2, HLA-DOB, MVP, NBPF10, CD22, PLEKHA2, PBXIP1, CCNL1, RBM25, BCL7B, TGFBR2, SF3A2, FXYD5, FCRLA, RPL14, GSTP1, CSTB, ANXA2, POU2F2, SRRM1, SEC61B, TPP1, PPBP, C1QBP, PRKDC, EIF5A, VPS13C, GTF3C6, ALDOA, SMCHD1, IFI16, APEX1, TUFM, EIF1, RPL7A, PLCG2, PCMTD1, FIS1, PRPF40A, LBH, IKZF3, RALGPS2, UBE2N, RALY, KLF6, SF3B4, ICAM3, PLP2, TLN1, SIGIRR, TBC1D10C, CD99, BTF3, SDR39U1, MALT1, MYLIP, SETD5, KMT2C, PRDM2, CUTA, RNF126, ZYX, ARHGAP15, RPL23, TBC1D5, FCHSD2, ARL14EP, PPP3CA, NUCKS1, SRSF10, LMBRD1, ADAR, UBE3A, RSRP1, RGS14, TPI1, HAGHL, RASGRP2, PCIF1, HMGB2, EMD, GADD45GIP1, PPM1K, SAMD9, CCDC85B, CORO1B, PHF14, GPR183, ANKRD11, NT5E, COXFA4, ISG20, MRPL43, PLD4, MAT2A, TUBA4A, HLA-DMB, UQCRH, NCOR1, IQGAP1, NCF4, METTL8, AP3B1, ZRANB2, EPB41, ACTG1, APBB1IP, SUB1, ILF2, TPGS1, CTSS, RBM6, SNX17, UFC1, TP53INP1, GAPT, RNH1, RPS26, UTRN, CDC40, WBP2, TTN, NSMCE4A, RSAD1, ZNF638, HLA-DRB1, IFITM1, WNK1, YTHDC1, COMMD6, SYNGR2, TRIM38, WAS, ARID4B, ID3, FCRL2, ZBTB20, PTPN6, GSN, TUBB, LDHB, TBCB, PTP4A2, SP110, N4BP2L2, CHD9, ZNF800, MACF1, MDM4, C1orf162, TMF1, ATRX, DDT, MARCKS, NOTCH2, AURKAIP1, UCP2, VDAC2, HSPA4, SAP18, SPI1, RERE, MRPS24, RNMT, PFDN1, DEK, ZNF148, MGAT4A, SPSB3, RPS29, BTG2, TSPO, OXA1L, DDX24, HERPUD1, SDHB, PNISR, MOB2, SQSTM1, LRP10, PIGC, AFF4, SETD2, PRKD3, CELF2, TCF4, TMEM154, RHOA, PRKCB, S100A10, CALM1, CMTM7, PPP4R3A, BACH2, PRP4K, JCHAIN, MARCHF1, DDX17, MYO1G, ADRM1, S100A9, PSME1, WDR83OS, STRBP, ZDHHC21, MRPS6, EPC1, TMBIM6, RGS19, UBE2I, MT-ND4, R3HDM4, CEP350, PRKCD, PHKB, SLC3A2, LSM7, UPF2, TKT, PHF3, P2RX5, OTUB1, HLA-DQA1, PRDX1, IRAG2, PPP4R3B, SLC25A6, ZFP36L2, SOCS1, CLIC1, RAD21, SNRPB, PSME2, AKAP13, TAGLN2, LY86, G3BP1, MT-ATP8, NEK6, APH1A, AFTPH, RNF7, DDAH2, USP34, DDIT3, FCRL1, CD48, GOLGA4, MTPN, GPBP1, LYPLAL1, SFPQ, SCAF11, ZCCHC7, BLK, SPTBN1, SPEN, NT5C, ALOX5, SDF4, S100A4, ZEB2, HNRNPR, PARP15, HNRNPD, UBXN1, HNRNPDL, LNPEP, NDUFA6, LUC7L3, ACIN1, CORO1A, EDF1, CDC42, TMC6, KRTCAP2, NDUFS3, HLA-DRB5, MBNL1, EIF3A, UHMK1, UBXN11, SBDS, LENG8, DNAJC19, COCH, SMDT1, CTSH, DPP7, CAMK1D, NOL7, PAX5, CNPY3, PLAC8, TLE1, GUCD1, HIGD2A, MIIP, XPO1, RWDD3, VPS28, FOXP1, PARK7, SYK, NFATC2, TNFRSF13B, ERICH1, BLNK, SLC38A1, ITGA4, YDJC, DOCK8, SLTM, NDUFB4, S100A6, GNB2, IRF9, OST4, CLEC2D, HNRNPA2B1, SSBP4, BPTF, PIN1, MAP3K1, RNASEK, PPIB, CD47, RPS14, APPL1, BUD31, VPREB3, COX6A1, CD164, PSMF1, CXXC5, KIAA0040, SOD1, CIITA, ST13, RPS3A, HSPA8, ATP6V0C, PDCD5, PARP3, TAPBP, HP1BP3, SCPEP1, PNRC1, WSB1, SETX, CAPZA1, MBD4, OSBPL10, PSMB6, APRT, TSPAN13, RHOG, ABHD14B, KDM5A, BANK1, SNRPD2, GRB2, ARHGAP17, NME4, RBM3, TBXAS1, THOC2, BBLN, RBM26, CHCHD10, HSF1, ANP32B, REL, NAP1L1, NME2, RPL19, JUN, ARPC5L, NKTR, ATOSA, MEF2C, CLDND1, SF3B1, GADD45B, RNPC3, MIF, CDKN2D, CD82, ROCK1, ODC1, DNAJC10, SMARCC1, KLF2, BIRC6, RPS19BP1, EIF1B, TNIP2, AK8, SSH2, ANKRD44, SMIM14, GUK1, RPL6, CDKN1A, MIS18BP1, CYB561A3, COX5A, RAB11B, ZC3HAV1, PGLS, DAPP1, THAP7, FCER2, SRI, ARID1B, EEF1A1, RBM8A, HLA-DQB1, AUP1, RBCK1, TRABD, CCDC167, DHX36, ATP2B1, DDX39A, DNAJB14, RASSF1, KXD1, LGALS1, UBE2D2, PDLIM1, VPS4A, GCC2, KTN1, CTSA, UQCRFS1, ACTR2, ITGB1, UCKL1, RPL23A, MAP3K8, FCRL3, NHP2, MAP1LC3B, PSMG2, LYN, USP1, CAPN2, BAZ1B, POLR2J3, FUT7, NACA, USP15, TTC14, NICOL1
Column: 41514_2024_185_MOESM7_ESM.xlsx-B_memory-name

Paper: PMC11606963 (part 12 of 27)
